Source: Rummagene, which extracts columns of genes from supplementary tables. Genes are given as human symbols even where the study used another organism, and not in the table's order.

Genes (7): C6orf47, MITF, MYH6, MYH7, NKX2-5, SLC12A3, SMARCA4
Column: mmc1.docx-4-RHAU
Caption: Supplemental Figures S1–S7 and Tables S1–S5

Paper: PMC8689214
